Paper: PMC7867924
Source: Rummagene, which extracts columns of genes from supplementary tables. Genes are given as human symbols even where the study used another organism, and not in the table's order.

Column: atm-09-02-133.nxml--Transcription_factor
Caption: FOXI1, S100A7, NUF2, UBE2C, TOP2A, TEX101, ZWINT, STMN1 were identified in the DEGs dataset (**Table 1**)  Prediction of differentially expressed miRNA transcription factorsSPZ1TFCP2L1PLAG1UBP1SMAD1CEBPAFOXJ1HOXD10HOXA10FOXK1FOXO1PLAGL1SOX1FOXJ2HOXB6NR1H4WT1SIX1RUNX1POU3F3CEBPGELF5TLX2HMX1HOXB8MAFKPAX4FOXD1HOXC6MAFBMSX1ALX1FOXD3DBX2TP53FOXC1TCUX1FOXA1DBX1POU5F1CEBPDDLX2POU3F4RUNX2ESX1SRFHOXC10MSX2BARX1MEIS2PDX1EOMESBARX2HOXB3ONECUT1TFAP2AHOXB13HOXA3PRRX1HOXA13PAX7POU3F2HOXB9NKX3-1NOBOXISL2HOXB7GFI1NKX2-1POU6F1CDX2PAX6ZFP161FEVATF6EGR1HOXA5POU4F3TBX5RORAEN1HOXD8ELF3LMO2POU2F1ATF4VAX2RBPJLHX4PHOX2ACACDHOXA9PBX1HOXA7ELF1PRRX2NKX6-1VSX2GATA1PAX5YY1HOXC9OTX2MYCBARHL1IRF1NR5A2ZEB1LHX8ARNTNANOGHNF1ABSXARID3AMEF2ADMBX1HOXB4GBX1LHX3GLI1PPARAMAFBACH1E2F1ISXPATZ1DLX3RESTTEAD1DLX5GBX2PKNOX1ATF3SOAT1STAT1CRXSTRA13TGIF1MNX1NFICTFAP4NR6A1EBF1ZIC1TAL1NR1H3RARARAB40BHSF1ZNF513ZNF238SP4RREB1GSCMYF5ITGALPITX3PITX1OTX1E4F1RXRAPLAUATF1ESR2HENMT1NHLH1JUNDFOSBJUNJUNBFOSINSM1TCF3CREB1BACH2ESR1SP1SPDEFNFE2NKX1-1SPI1JDP2ASCL2NR4A2ETS1ELF2HNF4ASF1NR5A1RFX1ESRRANFYAHERPUD1KLF7PAX2ZNF143ETV7TCF12ELK1PPARGCTCFNRF1GABPAEHFPOU1F1ZNF219PITX2FOXF2CEBPB
Genes (209): JDP2 ISX NFIC ALX1 FOXD1 HOXC10 FOXJ2 FOXC1 FOS JUNB FOXO1 NKX1-1 CREB1 LHX3 CEBPB PITX1 GBX1 PBX1 PLAU HOXB3 NR6A1 GABPA ITGAL ELF5 MAFB TLX2 RREB1 BARHL1 PAX4 WT1 SF1 NKX2-1 RXRA HOXB6 SMAD1 HOXB7 PKNOX1 HNF1A POU2F1 NANOG NHLH1 FOXF2 PHOX2A GFI1 MYF5 MNX1 CUX1 NFE2 PITX2 BSX MSX1 EGR1 NR5A2 PRRX1 SPZ1 RAB40B RFX1 NFYA MYC PLAGL1 ATF1 ISL2 HOXA13 ESRRA CRX SRF MEIS2 TBX5 PAX2 ZIC1 POU5F1 POU4F3 POU3F3 BARX2 HOXB9 SP4 MEF2A OTX1 EBF1 NR4A2 SPI1 DMBX1 TCF3 POU3F2 ELK1 FOSB HENMT1 MAFK CTCF RORA ZNF143 CEBPD ASCL2 IRF1 JUN BACH1 TCF12 MSX2 ONECUT1 ATF6 HOXC9 STAT1 ESR2 TFAP4 EOMES RARA SIX1 PAX7 EN1 NR1H4 ETS1 PPARG FOXJ1 RBPJ BARX1 NR5A1 GATA1 RUNX2 MAF E2F1 TEAD1 OTX2 PATZ1 INSM1 ZBTB18 JUND NOBOX FEV PRRX2 NKX3-1 TBXT POU3F4 RUNX1 PDX1 PAX5 ELF3 FOXK1 SOAT1 HOXA5 ZBTB14 HOXC6 SOX1 PITX3 HOXB8 HSF1 LHX8 DBX1 HOXD10 SPDEF VSX2 HOXA9 EHF TAL1 CEBPG TFAP2A PLAG1 TFCP2L1 TGIF1 FOXA1 ETV7 NR1H3 GBX2 NRF1 ZNF513 POU6F1 YY1 ZEB1 GLI1 HOXD8 HOXB13 FOXD3 DLX5 POU1F1 SP1 PPARA KLF7 HOXA3 PAX6 HOXB4 ATF4 DLX3 CDX2 DBX2 ARID3A ELF2 ESR1 GSC HOXA10 VAX2 NKX6-1 E4F1 HOXA7 GUCY2D UBP1 ELF1 BACH2 HNF4A CEBPA LMO2 REST ARNT ATF3 HMX1 TP53 ESX1 LHX4 HERPUD1 ZNF219 DLX2
